Gene lists read by software from the paper's tables and supplementary files (Rummagene). Names were converted to human gene symbols, whatever the organism studied; row order is not kept.

Genes (27): ARID2, ATM, CDKN2A, CREBBP, EGFR, EP300, ERBB2, FGFR1, FGFR3, FOXP2, KMT2D, KRAS, MAP2K1, MET, MGA, NF1, NFE2L2, NOTCH1, NRAS, PTEN, RASA1, RBM10, RIT1, SMARCA4, SOX2, TP53, U2AF1
Column: oncotarget-08-31133.nxml--Gene
Caption: We examined **2**  Mutation analysis of the multiple lung cancersNF1NRASARID2NFE2L2EP300KMT2DSMARCA4TP53FOXP2RIT1MGAKRASMAP23K1CDKN2AMAP2K1RBM10EGFRU2AF1METRASA1FGFR1NOTCH1PTENATMSOX2FGFR3ERBB2CREBBP

Paper: PMC5458195
